Paper: PMC10806268 (part 32 of 167)
Source: Rummagene, which extracts columns of genes from supplementary tables. Genes are given as human symbols even where the study used another organism, and not in the table's order.

Column: mmc5.xlsx-h_all_v2022_1_Hs_symbols-Unnamed_100
Genes (1807): A1CF, ABAT, ABCA3, ABCB1, ABCB9, ABCD1, ABCD2, ABCD3, ABCG5, ABCG8, ABHD17C, ABHD2, ABHD6, ABL1, ABO, ACACA, ACACB, ACE2, ACER2, ACMSD, ACSM1, ACTB, ACTN4, ACVR1, ACVR1B, ACVR2A, ADAD1, ADAM7, ADAMTS13, ADAMTSL2, ADCY2, ADCY4, ADCY7, ADCY8, ADCYAP1, ADD1, ADD2, ADD3, ADGRB1, ADGRB3, ADGRF1, ADH1B, ADH4, ADK, ADM, ADORA1, ADORA2B, ADPRS, ADRA1D, ADRM1, ADSS1, AGER, AGO3, AGPAT2, AGR2, AGRP, AGT, AGTR1, AGXT2, AHI1, AHSG, AIF1, AIRE, AK7, AKAP6, AKIRIN1, AKR1A1, AKR1B1, AKR1C2, AKR1C3, AKR7A2, AKT1, ALDH3A1, ALDH8A1, ALK, ALKBH4, ALOX15B, ALX4, ALYREF, AMACR, AMBRA1, AMH, AMIGO2, ANAPC15, ANAPC2, ANGPT4, ANKS6, ANO8, ANP32E, ANXA2, AP1AR, AP1M1, AP2B1, AP2M1, AP4M1, AP5M1, APAF1, APC, APLP2, APOB, APOC1, APOC2, APOC3, APOM, AQP3, AR, ARFGAP3, ARFIP1, ARFIP2, ARG2, ARHGAP26, ARHGAP35, ARHGEF18, ARHGEF19, ARID4A, ARID5B, ARL13B, ARL2, ARL6IP1, ARL8B, ARMC9, ARPC1A, ARRB2, ARRDC3, ARVCF, ASAP1, ASCC2, ASCL1, ASIC3, ASPH, ASS1, ATE1, ATF2, ATF4, ATF5, ATF6, ATG2B, ATP10B, ATP11C, ATP13A2, ATP1A1, ATP2B3, ATP2B4, ATP5F1A, ATP5F1B, ATP5MC3, ATP5PF, ATP6V0A2, ATP6V1D, ATP7A, ATP8B1, ATP8B2, ATRIP, ATXN3, AUP1, AURKB, AUTS2, AVP, AVPR1A, AVPR2, B2M, B3GALNT2, B3GAT1, BAAT, BAG1, BAG3, BAG4, BAIAP2L1, BAIAP3, BANF1, BBS1, BBS4, BCKDHB, BCL10, BCL11A, BCL2, BCL2L1, BCL6, BCLAF1, BEX4, BHMT2, BID, BIRC5, BIRC6, BLK, BLM, BMAL1, BMP2, BMP4, BMP7, BOD1L2, BPI, BRCA2, BRPF1, BRWD1, BSN, BST1, BTC, BTK, BUB1B, BUB3, C1QBP, C1QTNF12, C21orf91, C3, C4A, CA2, CABP1, CABP2, CABP7, CACNA1C, CACNA1G, CACUL1, CAD, CALCA, CALHM3, CALM3, CALR3, CAPN10, CARD8, CARM1, CASP10, CASP8, CASP9, CATSPER4, CAV1, CAV2, CAV3, CBLB, CBLC, CCDC136, CCDC88B, CCKAR, CCL20, CCL24, CCL25, CCL5, CCN2, CCNA2, CCNB1, CCNB2, CCNH, CCNL1, CCR10, CCR3, CCR6, CCR7, CCSAP, CCT5, CCT6A, CD109, CD14, CD151, CD160, CD177, CD1A, CD1C, CD274, CD300A, CD40, CD44, CD46, CD6, CD74, CD81, CD84, CDA, CDC20, CDC20B, CDC23, CDC25B, CDC25C, CDC37, CDC50A, CDIP1, CDK4, CDK5RAP2, CDSN, CDT1, CELA2A, CELF3, CENPK, CENPP, CENPS, CERS1, CES3, CETN3, CFAP107, CFB, CFH, CFL1, CFTR, CGRRF1, CHADL, CHD7, CHEK1, CHFR, CHMP4A, CHMP4B, CHRM1, CHRM3, CHRM5, CHRNA3, CHRNA7, CHRNB3, CHSY1, CHUK, CIDEA, CIMAP3, CLASP1, CLASP2, CLC, CLCA2, CLCN1, CLCN4, CLCN5, CLEC4F, CLK4, CLMP, CLTRN, CLU, CMKLR1, CNGB1, CNIH1, CNIH2, CNOT12, CNOT2, CNOT7, CNP, CNR1, CNR2, CNTN2, COA8, COL12A1, COL1A1, COL4A2, COL5A2, COL6A2, COL7A1, COL8A2, COL9A3, COPE, COPG1, CORO1C, COTL1, COX4I2, COX5A, COX5B, COX6A2, COX7A2, COX7A2L, CPB2, CPD, CPNE1, CPPED1, CPSF3, CPT1A, CPT1C, CRH, CRIP2, CRK, CRYAB, CSF2, CSMD3, CSNK1A1, CSNK1D, CSNK1E, CSNK1G2, CSPG4, CST7, CTCF, CTDSP1, CTH, CTNNA2, CTNNB1, CTNNBIP1, CTNNBL1, CTSB, CTSC, CTSG, CUL3, CUL4A, CUL5, CUL7, CX3CL1, CXCL12, CXCL5, CXCR4, CYB561, CYFIP1, CYFIP2, CYLD, CYP11B2, CYP19A1, CYP26A1, CYP2D7, CYP46A1, CYP4A11, CYP4F12, CYP4F2, CYP4F3, CYP51A1, DAAM2, DAB2IP, DACT2, DAPK3, DBF4, DBF4B, DBNL, DCAF16, DCC, DCTN1, DCTN2, DCTN5, DCUN1D1, DDB1, DDR2, DDRGK1, DDX3X, DDX6, DEFA5, DEFB104B, DEFB125, DEFB127, DENR, DFFB, DGAT1, DGKD, DGKQ, DGUOK, DHRS13, DHRS3, DHRS7C, DHX15, DHX36, DIS3L2, DKC1, DKK1, DKK3, DLG1, DLG3, DLG4, DLG5, DLX1, DLX6, DMRTC2, DMXL1, DNAJA1, DNASE2, DNM1, DNM2, DNMBP, DNMT1, DOCK7, DPAGT1, DPEP3, DPF2, DPP4, DPYSL2, DRAM2, DRD2, DRD3, DRD5, DSCAM, DTNBP1, DTX2, DUSP7, DVL1, DYNC2I1, DYNC2LI1, DYRK3, E2F3, E2F4, ECM1, EDAR, EDNRA, EED, EEF1A2, EEF2K, EEPD1, EFNA2, EFNA5, EGF, EGFR, EHMT2, EID3, EIF2A, EIF2B3, EIF2S1, EIF2S3, EIF3K, EIF4E, EIF4G1, EIF5, ELAC2, ELAVL4, ELK1, ELOC, ELOVL5, ELOVL6, EMB, EMILIN1, ENDOV, ENOPH1, ENPP4, ENY2, EOMES, EPHA1, EPHA2, EPHA5, EPHA7, EPHB1, EPHB2, EPHB3, EPO, ERBB2, ERCC8, EREG, ERI3, ETV2, EXOC3, EXOC8, EXOSC7, EXT1, EXTL3, EYA1, EYA3, EYA4, F13A1, F7, F8A1, FAAH, FABP1, FAP, FARP2, FASTKD2, FBLN1, FBN1, FBP1, FBXL16, FBXL5, FBXO38, FBXO5, FBXW11, FBXW7, FCGR2B, FERMT3, FES, FEZF2, FFAR2, FFAR4, FGD1, FGD2, FGF10, FGF16, FGF2, FGF20, FGF6, FGFBP3, FGFR1, FHL2, FICD, FITM2, FKBP1A, FKBP1B, FLCN, FLI1, FLII, FLNA, FLNB, FLT4, FMNL3, FNIP2, FOS, FOXA2, FOXC1, FOXC2, FOXD3, FOXF1, FOXJ1, FOXO3, FOXO4, FRG1, FRS2, FSHB, FTHL17, FTO, FXYD1, FYB2, FYN, FZD3, FZD4, G6PD, GABBR1, GABRA6, GABRB3, GABRG3, GABRR1, GAL, GALNT1, GALR1, GALR3, GAS7, GATA2, GATA3, GATA4, GATA6, GATB, GBA1, GBP5, GBP7, GCG, GCLC, GCSAM, GDF6, GDI1, GDNF, GDPD5, GEMIN6, GEN1, GFAP, GFPT1, GGN, GH2, GHRL, GJB2, GJC1, GLB1, GLMN, GLS, GLS2, GLTP, GNA11, GNA12, GNAI1, GNAT1, GNG2, GNGT1, GOLGA1, GOLIM4, GORASP1, GP1BA, GP1BB, GPC1, GPC5, GPD1L, GPER1, GPHN, GPLD1, GPR119, GPR143, GPRC5B, GPX3, GRB2, GRB7, GREM2, GRIN1, GRIN2D, GRIN3A, GRK6, GSK3B, GTF2A2, GUCY1A1, GUCY2D, GUF1, GUSB, GYG2, GYPA, GZMB, H2AB1, H2AC14, H2AC20, H2AC4, H2AC6, H2AC8, H2AX, H2BC1, H2BC10, H2BC11, H2BC26, H2BC4, H2BC5, H2BC7, H3C10, H3C12, H3C13, H3C14, H3C2, H3C3, H3C4, H3C6, H4C11, H4C13, H4C14, H4C4, H4C5, H4C8, HACD4, HACE1, HAGH, HAND2, HBG1, HBZ, HCCS, HCFC2, HCRT, HDAC1, HDAC9, HECTD1, HES3, HES5, HEXIM2, HEYL, HHEX, HIBADH, HIF1A, HINFP, HKDC1, HLA-A, HLA-DPA1, HLA-DRB3, HMGA2, HMGB1, HMGCS1, HMX2, HNRNPK, HOXA2, HOXA7, HOXA9, HPCA, HPCAL4, HPS3, HRC, HRG, HS3ST3A1, HSD17B12, HSD17B4, HSF1, HSP90AA1, HSPA8, HSPB1, HSPG2, HSPH1, HTD2, HTR2A, HTR2B, HTR5A, HTR7, HTRA1, HYAL1, HYAL2, HYLS1, ICOSLG, ID2, IDE, IDH3A, IDH3G, IFI35, IFIT5, IFITM1, IFNA10, IFNA21, IFNG, IFNGR2, IGF1, IGF1R, IGF2R, IHH, IKBKB, IKBKG, IL11, IL12RB1, IL13, IL17A, IL1B, IL1RAP, IL2, IL24, IL2RA, IL2RB, IL34, IL4R, IL5RA, IL6, IL6R, IL6ST, IMMP1L, IMPG1, INCA1, INCENP, INPP4A, INPP5E, INPP5J, INPPL1, INS, INSR, INTS1, INTU, IQGAP2, IQGAP3, IRAK2, IRAK4, IRF1, IRF3, IRF4, IRF7, IRF8, IRS2, ISCU, ISL1, ISLR2, ITGA11, ITGA3, ITGAM, ITGB1, ITGB2, ITGB3, ITGB3BP, ITGB6, ITIH2, ITPK1, JAK2, JHY, JTB, JUN, JUNB, KANK4, KAT2A, KAT2B, KCNA7, KCNAB1, KCNB1, KCNE2, KCNE5, KCNJ10, KCNJ2, KCNJ8, KCNK18, KCNK2, KCNK4, KCNMB3, KCNN1, KCNQ2, KCNT1, KCTD8, KDM1B, KDM2A, KDM2B, KDM6B, KDR, KHDC3L, KHK, KIF18A, KIF18B, KIF26A, KIF5A, KIF5B, KIF9, KIFC2, KIR2DL4, KIRREL3, KITLG, KLC1, KLF15, KLHL24, KLK2, KLK8, KLRK1, KMO, KMT2A, KNCN, KNDC1, KRAS, KRIT1, KRT14, KRT40, KRT5, KRT8, KRTAP12-1, KRTAP4-16, L3MBTL1, LAGE3, LALBA, LAMA1, LAMA3, LAMB4, LAMC1, LAMP1, LAPTM5, LARP1, LATS2, LBX1, LCK, LCP1, LDLR, LDLRAP1, LEP, LFNG, LGALS3, LGALS9, LGALS9B, LGALS9C, LHB, LIAS, LIFR, LIG3, LILRB3, LIMCH1, LIMK1, LIN7B, LIPA, LMBR1, LMOD2, LMOD3, LOXL3, LPAR6, LPIN3, LRAT, LRP2, LRPAP1, LRRC26, LRRC52, LRRC8D, LRRK2, LSM2, LSM6, LSS, LTA, LY6G6F, LYN, LYVE1, LZTFL1, LZTS1, MACF1, MACROH2A1, MACROH2A2, MAGED1, MAGED2, MAP10, MAP1LC3C, MAP1S, MAP2K1, MAP2K2, MAP2K7, MAP3K12, MAP3K3, MAP3K5, MAP4, MAP7, MAPK15, MAPK3, MAPKAPK5, MAPRE3, MAPT, MARK2, MATN2, MBD2, MBIP, MBL2, MC3R, MCF2, MCF2L, MCL1, MCM2, MCM7, MCPH1, MDK, MDM2, MDN1, MED14, MED15, MED26, MEF2C, MEN1, MGAT4C, MGMT, MID2, MIDEAS, MINDY1, MISP, MITF, MLH1, MLIP, MMP17, MMP2, MMP7, MMP8, MMP9, MMRN1, MMS19, MRE11, MRM2, MRPL11, MRPL38, MRPL44, MSH2, MSH6, MSI1, MST1, MSX2, MT-CO2, MT1A, MTLN, MTMR8, MTOR, MUC3A, MUS81, MVD, MVP, MYC, MYCBP2, MYD88, MYH8, MYH9, MYO19, MYO1B, MYO1C, MYO5A, MYO6, MYO9B, MYOD1, MYORG, MYOZ2, MYPN, NAA80, NACC2, NANOGP8, NAP1L5, NAPEPLD, NAPSA, NASP, NAT10, NBR1, NCKAP1L, NCLN, NCMAP, NCOA2, NCOA7, NCR1, NCR3, NDE1, NDUFA1, NDUFA10, NDUFA13, NDUFAB1, NDUFB7, NDUFS3, NDUFS6, NDUFV3, NECTIN3, NFAT5, NFATC2, NFATC4, NFE2L1, NFKBIL1, NGEF, NHERF1, NIBAN2, NIPSNAP2, NIT2, NKAP, NKIRAS2, NKX2-2, NKX3-1, NLRC4, NMB, NMD3, NME1, NMU, NNMT, NOBOX, NOCT, NOD2, NOG, NOP9, NOS1, NOS2, NOTCH1, NOTCH2, NOTCH3, NPAS2, NPEPPS, NPHP1, NPHS2, NPNT, NPPA, NPTN, NR0B1, NR1D1, NR1H4, NR2E1, NR4A1, NRAP, NRARP, NRGN, NRP1, NRXN1, NSD2, NSMCE3, NSUN4, NT5E, NTF4, NTRK1, NTRK2, NTSR1, NUCKS1, NUDT4B, NUDT8, NUP35, NUP50, NUP62, NXT1, OAZ3, ODF2, OGDHL, OGN, OLIG1, OMG, ONECUT1, OPN1MW, OPRD1, OPRL1, OR10A5, OR10G9, OR11H4, OR13G1, OR1D2, OR1L1, OR2AJ1, OR2D2, OR2M3, OR2T4, OR4C6, OR51A7, OR52M1, OR5D18, OR8J1, OR8K5, ORAI1, OSBPL2, OSR1, OTOP1, OXT, P2RX1, P2RX2, P2RX4, P2RX7, P2RY12, P4HB, P4HTM, PACRG, PAGE4, PAK1, PAK5, PALM, PARK7, PARP11, PARP9, PAWR, PBRM1, PCDHB14, PCNA, PCSK1N, PDE3B, PDE4B, PDE9A, PDGFRA, PDK4, PDLIM4, PDPK1, PDX1, PEBP1, PEG3, PER1, PER2, PF4, PF4V1, PFDN1, PFKFB2, PFN2, PGAM1, PGAM4, PGAM5, PGAP3, PGD, PGK2, PGM1, PGP, PGS1, PHACTR3, PHB1, PHEX, PHF14, PHLDB2, PIAS1, PIERCE1, PIGB, PIGH, PIK3CA, PIK3IP1, PIK3R3, PIP4K2B, PIP5K1C, PITX2, PIWIL2, PKDCC, PKHD1, PKMYT1, PLA2G10, PLA2G15, PLA2G2C, PLA2G3, PLA2G4A, PLA2G4D, PLAA, PLAAT2, PLAAT3, PLAUR, PLCG2, PLD2, PLEKHA1, PLGLB1, PLK1, PLK3, PLXND1, PMEPA1, PML, PMM1, PNKP, POFUT2, POLR2D, POLR3K, POM121C, POU4F1, POU4F2, PPARA, PPARD, PPBP, PPEF2, PPFIBP1, PPIA, PPID, PPIL1, PPM1A, PPM1D, PPM1F, PPM1L, PPP1CA, PPP1CB, PPP1CC, PPP1R27, PPP1R9B, PPP2CB, PPP2R1A, PPP2R1B, PPP2R5C, PPP3CA, PPP3CB, PPP3R1, PRAG1, PRAM1, PRDM16, PRDX6, PRKAB1, PRKAR1A, PRKCB, PRKCD, PRKCG, PRKCH, PRKCI, PRKD2, PRKDC, PRKN, PRLR, PRNP, PRPF3, PRPF6, PRR16, PRRT2, PRSS37, PRSS57, PRTG, PSEN2, PSMA1, PSMA3, PSMA8, PSMB10, PSMB2, PSMB8, PSMB9, PSMC2, PSMC5, PSMD12, PSMD13, PSMD14, PSMD4, PSMD5, PSME4, PTGER4, PTGES, PTGES2, PTH, PTH1R, PTK2, PTK2B, PTN, PTPN11, PTPN21, PTPN22, PTPN23, PTPN6, PTPRQ, PYGB, QDPR, RAB10, RAB12, RAB1B, RAB27A, RAB36, RAB40A, RAB8A, RAB8B, RAC1, RAC2, RAC3, RACK1, RAD23B, RADX, RAF1, RALBP1, RAP1B, RAPGEF4, RARA, RASA1, RASA3, RASGEF1A, RAVER2, RB1CC1, RBMY1F, RC3H1, RELA, REP15, RET, RETREG1, RFWD3, RGR, RHBDF2, RHOA, RHOBTB2, RHOBTB3, RHPN2, RIF1, RIGI, RIMBP3C, RIMS1, RMI1, RNASE13, RNASEL, RNF126, RNF157, RNF19A, RNF4, ROCK1, ROCK2, RORA, RPAP2, RPL29, RPL30, RPL36A, RPL37A, RPL39L, RPL41, RPL5, RPS13, RPS19, RPS2, RPS24, RPS26, RPS27A, RPS27L, RPS28, RPS3, RPS6KA2, RPS6KA6, RPS6KB1, RRP7A, RRS1, RSAD2, RSPH9, RTN4, RTRAF, RUNX1, RUVBL1, RUVBL2, RWDD1, RXRG, RYR1, RYR2, S100B, S1PR1, SAA1, SALL1, SAMD12, SAR1B, SATB1, SBF2, SCARB1, SCARB2, SCN1A, SCN2A, SCN5A, SCNN1B, SCO2, SCOC, SCYL2, SDC1, SDC4, SDCBP, SDHC, SDHD, SEC13, SEC31B, SECISBP2, SELENOT, SEMA3F, SENP2, SEPTIN2, SERPINA11, SERPINA3, SERPINB1, SERPINB7, SERPINE2, SERPINF1, SERPINF2, SERTAD2, SESN3, SETD1A, SETD2, SETX, SF3B4, SF3B5, SFN, SFPQ, SFRP1, SFRP4, SGPL1, SGSM3, SH3GLB1, SHANK3, SHH, SHOC2, SHROOM3, SIRT1, SIRT3, SIX1, SIX2, SKI, SLC10A5, SLC10A7, SLC12A3, SLC13A2, SLC14A2, SLC15A4, SLC16A1, SLC16A12, SLC17A7, SLC1A1, SLC1A3, SLC1A7, SLC23A2, SLC25A1, SLC25A12, SLC25A29, SLC27A1, SLC27A5, SLC29A4, SLC2A1, SLC30A3, SLC34A3, SLC39A5, SLC47A1, SLC4A1, SLC4A4, SLC52A1, SLC5A3, SLC5A5, SLC67A1, SLC6A1, SLC6A12, SLC6A4, SLC7A8, SLC8A1, SLC8A3, SLC9A4, SLC9A5, SLC9A9, SLCO4C1, SLF2, SLFN13, SLFN14, SMAD4, SMAD6, SMARCA4, SMARCD3, SMARCE1, SMC3, SMC6, SMNDC1, SMOC2, SNAP23, SNRPD2, SNX33, SNX4, SNX5, SOAT2, SOD1, SORBS1, SORCS3, SORT1, SOX10, SOX8, SOX9, SP1, SPACA1, SPAG9, SPC25, SPDL1, SPHK1, SPI1, SPIN4, SPINT3, SPNS2, SPRED2, SPRR4, SPTAN1, SPTBN4, SPTLC1, SRC, SREBF2, SRI, SRRM4, SRSF7, SSH1, SSH3, SSX2IP, ST14, ST3GAL4, ST6GAL1, STAC, STAMBPL1, STAP1, STARD3, STAT3, STAT5B, STEEP1, STIL, STIMATE, STING1, STK10, STK11, STK38, STMN2, STOML2, STX16, STX3, STYK1, SULF2, SULT1A3, SUPT16H, SUV39H2, SWAP70, SYCE1, SYK, SYNE1, SYNJ1, SYNRG, SYT10, SYT11, SYT12, SYT7, TAB2, TACR1, TADA2B, TAF10, TAPT1, TARDBP, TAS2R8, TBC1D10C, TBC1D17, TBC1D24, TBC1D2B, TBCB, TBK1, TBP, TBX18, TBX21, TCAF1, TCAF2, TCERG1, TDRKH, TDRP, TEC, TEK, TENT5B, TERF1, TERT, TES, TEX15, TFAP4, TFDP1, TFIP11, TGFB1, TGFB2, TGFB3, TGFBR1, TGFBR2, TGM2, THBS1, THG1L, THOC6, TIAM1, TICAM1, TIE1, TIGAR, TIMM50, TIMM9, TIMP1, TJAP1, TKTL1, TLE3, TLR4, TM9SF4, TMBIM1, TMEM106B, TMEM131L, TMEM201, TMEM250, TMPRSS4, TMTC2, TNF, TNFAIP3, TNFAIP6, TNFRSF11A, TNFRSF11B, TNFRSF13B, TNFSF10, TNNI3K, TNRC6A, TOGARAM2, TOP1, TOP2A, TOP3A, TOP3B, TOPBP1, TOR1A, TP53, TP63, TPCN2, TPD52L1, TPH1, TPI1, TPM1, TPR, TRAF6, TRAPPC5, TRH, TRIM14, TRIM15, TRIM32, TRIM40, TRIM71, TRIP13, TRIP6, TRMT44, TRPC6, TRPM4, TRPM6, TRPV1, TRPV3, TRPV4, TRUB2, TSC2, TSG101, TSKU, TSPAN6, TSPO, TSPY3, TSSK4, TTBK1, TTC39B, TTC39C, TTC7B, TTLL12, TTLL8, TTYH3, TUBA1A, TUBA4B, TUBA8, TUBB, TUBB1, TUBB4B, TUBB8, TUBD1, TUT1, TWSG1, UBB, UBC, UBE2C, UBE2D3, UBE2NL, UBE2S, UBE3A, UBQLN1, UBR3, UBXN2B, UCN, UFD1, UFL1, UGGT1, UGT1A10, UGT1A7, UGT2B17, UPF1, USP16, USP17L2, USP17L24, USP18, USP19, USP22, USP28, USP29, USP42, USP46, USP7, VAMP7, VARS1, VASN, VAV1, VAV3, VAX1, VCP, VEGFA, VEGFB, VILL, VIM, VNN1, VPS18, VPS37D, VPS45, VPS4A, VPS72, VWC2, VWF, WASF3, WASHC3, WDR1, WDR18, WDR35, WDR48, WDR72, WDTC1, WFDC1, WFS1, WNT1, WNT16, WNT3A, WNT4, WNT5A, WNT5B, XBP1, XCL1, XIRP1, XK, XKR9, XPO1, XRCC2, XRCC6, YBX1, YIF1A, YTHDC2, YTHDF1, YTHDF3, YWHAE, YWHAQ, YWHAZ, YY1, ZBTB46, ZC3H12A, ZC3H18, ZDHHC11B, ZDHHC19, ZDHHC7, ZDHHC8, ZEB1, ZFHX2, ZFP36, ZFPM1, ZFPM2, ZFYVE27, ZMYND11, ZMYND8, ZNF257, ZNF304, ZNF641, ZNF750, ZP3, ZRANB1

Column: mmc5.xlsx-h_all_v2022_1_Hs_symbols-Unnamed_101
Genes (1790): A1CF, A2M, AAK1, ABAT, ABCA2, ABCA4, ABCB1, ABCC4, ABCD1, ABCD2, ABCD4, ABCG1, ABCG2, ABHD10, ABHD16A, ABI2, ABRAXAS2, ACADL, ACE, ACHE, ACKR1, ACKR3, ACOT4, ACP5, ACP7, ACSF2, ACSL1, ACTN3, ACVR1C, ACVR2A, ACVR2B, ADAM15, ADAMTS12, ADARB1, ADCK1, ADCY7, ADCY8, ADGRA3, ADIPOQ, ADNP, ADORA1, ADORA2A, ADRA2C, AFDN, AGER, AGMO, AGO1, AGO4, AGT, AGTR1, AHI1, AICDA, AIF1, AKAP5, AKAP6, AKIRIN2, AKR1B15, AKR1C1, AKR1C4, AKT1, AKT2, ALCAM, ALDH1A2, ALDH1L1, ALDH2, ALDOB, ALG10B, ALG14, ALKBH2, ALOX5, ALOXE3, ALPK1, ALPK3, AMFR, AMH, AMN1, ANAPC13, ANGPT1, ANGPTL4, ANKFN1, ANKK1, ANKLE2, ANKRD17, ANKRD27, ANKZF1, ANTXR1, ANTXR2, ANXA1, ANXA2, ANXA4, AP4B1, APAF1, APC, APCS, APLP1, APLP2, APOB, APOBEC1, APOC3, APOD, APOE, APOL2, AQP1, AQP2, AR, ARF1, ARHGAP18, ARHGAP27, ARHGEF16, ARHGEF25, ARIH1, ARK2C, ARL13B, ARL3, ARL8B, ARMC12, ARMCX3, ARNT, ASAP1, ASB3, ASCC3, ASIC5, ASPH, ASPM, ASS1, ATE1, ATF2, ATF3, ATF4, ATG101, ATG13, ATG14, ATG2A, ATP13A2, ATP1A1, ATP1A2, ATP1B4, ATP2B1, ATP2B2, ATP2B4, ATP5F1C, ATP6V0C, ATP6V0D1, ATP6V1A, ATP6V1E2, ATR, ATRN, ATRX, ATXN1, ATXN3, ATXN7, AURKA, AURKB, AVPR1A, AXL, B2M, B3GALT4, B4GALT1, B4GALT6, B4GAT1, BAG3, BAG4, BAG5, BAMBI, BBS2, BBS5, BCCIP, BCKDHB, BCL10, BCL2, BCL3, BDH2, BECN2, BIRC7, BLM, BLOC1S1, BMP4, BMP7, BOK, BORA, BPHL, BPIFA2, BRAF, BRAT1, BRCA2, BRMS1, BSG, BSX, BTBD18, BTK, BUB1, C1QC, C1QL4, C4B, C5AR1, CA7, CABYR, CACNA1B, CACNA1D, CACNA1S, CACNG8, CALCA, CALHM4, CALR, CAMK2A, CAMKK2, CAMTA2, CAPG, CAPN1, CAPN3, CAPRIN1, CARD18, CASP2, CASP3, CAV1, CAV3, CBFA2T3, CBX5, CC2D1B, CCDC47, CCDC88A, CCKBR, CCL1, CCL2, CCL21, CCL25, CCL5, CCNA1, CCNA2, CCND1, CCNH, CCNL2, CCR10, CCR2, CCR7, CCR8, CCS, CD1B, CD1D, CD209, CD244, CD28, CD300A, CD300LF, CD36, CD40LG, CD44, CD74, CD81, CD84, CD86, CDC14C, CDC25B, CDC25C, CDC26, CDC27, CDC37, CDC42, CDC42EP3, CDC45, CDC50A, CDC73, CDCA8, CDH1, CDK19, CDK2, CDK5RAP1, CDK5RAP2, CDKN1B, CDKN2AIP, CEACAM1, CECR2, CELA1, CELSR1, CENPS, CEP131, CEP250, CEP43, CEP63, CEPT1, CERS2, CERS5, CFAP210, CFAP58, CFAP95, CFTR, CGREF1, CHD4, CHD5, CHMP1B, CHMP4C, CHMP5, CHRM2, CHRM3, CHRNA1, CHRNA6, CHRNB4, CHST11, CHUK, CILK1, CIMAP3, CIT, CKS1B, CLASP2, CLCN2, CLCN5, CLEC4D, CLEC7A, CLK3, CLN3, CLPX, CLTC, CMA1, CNGB3, CNIH3, CNOT1, CNOT10, CNR1, CNTN2, CNTN4, COG6, COL10A1, COL1A2, COL4A3, COL5A2, COL6A1, COMMD1, COMMD6, COP1, COPS2, COPS8, CORO1C, COTL1, COX5A, COX5B, COX6B1, COX7A2L, CPA3, CPE, CPEB2, CPQ, CRACR2A, CRB3, CREB1, CRKL, CRPPA, CRY1, CSF1, CSH1, CSNK1D, CSNK1G3, CSNK2A1, CST11, CST3, CTDNEP1, CTNNB1, CTNNBIP1, CTNND1, CTSD, CTSL, CUL3, CUL5, CUX2, CX3CL1, CXCL1, CXCL10, CXCL12, CXCL16, CXCL3, CXCL6, CXCL8, CXCR1, CYBA, CYBB, CYC1, CYP1B1, CYP21A2, CYP27A1, CYP2D6, CYP2W1, CYP4B1, CYP4F2, CYP4F22, CYP7A1, CYSLTR1, DAAM1, DAAM2, DAB2, DACT1, DACT2, DAPK2, DAW1, DAXX, DBN1, DCAF4L2, DCP1A, DCPS, DCTN3, DCUN1D5, DCXR, DDC, DDIT4L, DDRGK1, DDX1, DDX25, DDX6, DEFA6, DEFB128, DERL1, DGAT2, DHODH, DHRS3, DHX15, DHX30, DHX36, DHX9, DICER1, DISC1, DIXDC1, DKC1, DKK1, DKK2, DKK3, DLG1, DLG2, DLG4, DLG5, DLL1, DLL3, DLL4, DLX2, DLX5, DMAP1, DMD, DNA2, DNAH5, DNAI2, DNAJB1, DNAJB2, DNLZ, DNM2, DOCK1, DOCK5, DPF3, DPP4, DPYSL2, DPYSL3, DRD2, DRD3, DROSHA, DTYMK, DUOX2, DUSP1, DUSP10, DUSP9, DVL1, DYNC2I2, DYRK1A, DYRK2, ECT2, EDN1, EFNA1, EFNB1, EGF, EGFR, EGR1, EHMT2, EIF2B2, EIF4A3, EIF4B, EIF4E, EIF4EBP2, EIF4EBP3, EIF4G2, EIF5A, EIF6, ELAC2, ELOC, ELOVL5, ELOVL6, ELP3, EME1, EMP2, ENDOG, ENO4, ENTPD7, EPAS1, EPB41, EPB41L3, EPGN, EPHA2, EPHA4, EPHA6, EPHA7, EPHA8, EPHX1, EPS15, ERBB3, ERC1, ERCC2, ERCC6, EREG, ERLIN2, ESPL1, ESRRA, EXD2, EXOC1, EXOC3L4, EXOSC10, EXOSC6, EXT1, EXT2, EYA4, F11R, F7, F9, FA2H, FAAP20, FABP1, FAF1, FANCB, FANCD2, FANCM, FAS, FAT1, FAU, FBLL1, FBN1, FBN2, FBXL17, FBXL4, FBXO21, FBXO22, FBXO27, FBXO32, FBXO6, FBXW4, FBXW7, FCHO1, FDPS, FEN1, FER, FEZF2, FGD2, FGF1, FGF10, FGF13, FGF19, FGF21, FGF23, FGF8, FGFR2, FGFR3, FGL1, FGL2, FHDC1, FHL1, FKBP1B, FKBP4, FLCN, FLG, FLII, FLNA, FLOT1, FLOT2, FMN2, FMR1, FOLR1, FOS, FOXC2, FOXF1, FOXI1, FOXJ1, FOXJ2, FOXK2, FOXO1, FOXP3, FRK, FRMD7, FTSJ1, FURIN, FUT1, FXYD3, FZD10, FZD2, FZD5, FZD7, G6PD, GABBR1, GABRB2, GABRD, GABRG2, GABRP, GABRR2, GADD45B, GAK, GALNT1, GALNT15, GALNT2, GAP43, GAS1, GAS2, GAS6, GAST, GATA1, GATA3, GATA4, GATD1, GBA2, GCK, GCNT1, GDF15, GDI1, GEM, GEN1, GGA1, GGTA1, GH1, GHR, GHRL, GHSR, GJA1, GJB6, GLRA3, GLUD1, GNA12, GNA15, GNAQ, GNAT2, GNB1, GNB3, GNG13, GNG3, GNGT2, GNL3L, GNMT, GNPNAT1, GOLGA2, GOLGA7, GOLPH3L, GP1BB, GP5, GPC1, GPC3, GPCPD1, GPIHBP1, GPM6B, GPR137B, GPR15, GPR25, GPR35, GPR65, GPS2, GPSM3, GPT, GPX1, GPX2, GRB10, GRB2, GREM1, GRHL2, GRIN2A, GRIN3B, GRINA, GRM5, GRTP1, GRXCR1, GSTA1, GSTA5, GSTP1, GUCY1B1, GYS1, H1-1, H2AC17, H2AC21, H2AC8, H2AX, H2BC1, H2BC10, H2BC11, H2BC21, H2BC3, H2BC4, H2BC6, H2BC7, H2BC9, H3C11, H3C15, H3C2, H3C3, H3C7, H4C1, H4C11, H4C12, H4C13, H4C3, H4C4, H4C8, HACD3, HACE1, HAO1, HAPLN3, HAUS2, HAUS5, HBG2, HCFC1, HCLS1, HCN3, HCST, HDAC2, HDAC3, HDAC8, HELT, HERPUD1, HES1, HESX1, HEXB, HHLA2, HLA-B, HLA-DPB1, HLA-DRB1, HLA-DRB4, HMGA2, HMGB1, HMGB2, HMGCS2, HNF4A, HNRNPAB, HOMER1, HOPX, HOXA1, HOXA10, HOXA13, HOXC8, HPCA, HPN, HPSE, HRC, HRH1, HS2ST1, HSBP1, HSD17B12, HSF1, HSP90AB1, HSPA1A, HSPA5, HSPA9, HSPB1, HSPD1, HTR1A, HTR1B, HTR6, HUS1, HYAL2, ICAM1, ICOSLG, ID4, IFI16, IFNA1, IFNA17, IFNB1, IFNL2, IFNLR1, IGF1, IGF1R, IGF2, IGSF9B, IK, IL10, IL12A, IL12RB2, IL13, IL17A, IL17F, IL17RE, IL18, IL1RAP, IL1RAPL1, IL23R, IL27, IL31RA, IL34, IL3RA, IL4, IL4I1, IL6, IL6R, IL7, IL7R, INKA1, INO80D, INPP5D, INPP5J, INPP5K, INS, INS-IGF2, INSIG1, IQSEC3, IRAK1, IRAK3, IRF6, IRF7, IRS1, IRS2, ISL1, ITGA10, ITGA2B, ITGA5, ITGB1, ITGB1BP1, ITGB2, ITGB3, ITGB8, ITIH3, ITPR2, ITSN2, IYD, IZUMO1R, JADE3, JAG1, JAG2, JAGN1, JAK2, JAK3, JAM3, JRK, JTB, JUNB, KAT2A, KCNA10, KCNA5, KCNE3, KCNE4, KCNH1, KCNH2, KCNH6, KCNIP4, KCNJ11, KCNJ3, KCNJ9, KCNK9, KCNMB4, KCNN2, KCNQ4, KCTD16, KCTD4, KDM1A, KDM5A, KDM5D, KHDC3L, KIDINS220, KIF18A, KIF18B, KIF1C, KIF26B, KIFC3, KIR3DL1, KIRREL1, KIT, KITLG, KLF1, KLF10, KLF4, KLHDC3, KLHL2, KLHL40, KLHL42, KLK13, KLRK1, KMO, KMT2A, KMT2B, KNL1, KPNA1, KPNB1, KRT18, KRT19, KRT36, KRT9, KRTAP10-10, LACTB, LAMA4, LAMP2, LAMTOR3, LAPTM5, LARP6, LAT, LATS2, LCE4A, LCE5A, LCE6A, LCK, LEF1, LEP, LEPR, LETM1, LFNG, LGALS9B, LGI3, LGMN, LHCGR, LIG4, LILRA2, LILRB1, LIMCH1, LIME1, LMAN1, LMLN, LMNA, LMO4, LNPEP, LPA, LPAR3, LPCAT2, LRP1, LRP2, LRRC4C, LRRC8A, LRRK2, LSM14A, LSM14B, LSM7, LTA, LTF, LY96, LYN, LYST, MACF1, MACIR, MAFA, MAFB, MAG, MAK, MANEAL, MAP1A, MAP1S, MAP2K2, MAP3K8, MAP3K9, MAPK1, MAPK13, MAPK7, MAPT, MARF1, MARK2, MARVELD2, MATN3, MAX, MBP, MBTD1, MC4R, MCM3, MCTS1, MDH1B, MEAF6, MECP2, MED12, MED13, MED19, MED27, MEF2C, MEIG1, MEIOSIN, MESD, METTL4, MFF, MFGE8, MFHAS1, MFNG, MGAM, MGAT5, MGST1, MGST3, MIA3, MIF, MINDY4, MINK1, MIOS, MISP, MLC1, MLH1, MLST8, MLXIP, MLXIPL, MMGT1, MMP13, MMP19, MMP2, MMP24, MMP8, MOGAT2, MORF4L1, MOS, MOXD1, MRE11, MRPL23, MRPL36, MRPL58, MRPL9, MSH6, MSN, MT-ATP6, MT-ND4, MT1B, MTA2, MTAP, MTHFD1, MTLN, MTMR3, MTOR, MTPN, MTURN, MVK, MYB, MYC, MYD88, MYH10, MYH6, MYH9, MYO5A, MYO7A, MYO9A, MYOC, MYOZ1, MYRF, N4BP1, NADSYN1, NAF1, NAP1L2, NAV2, NAXE, NCAPG2, NCEH1, NDE1, NDEL1, NDUFA2, NDUFAB1, NDUFAF6, NDUFB1, NDUFS3, NDUFS8, NDUFV1, NEFL, NEK10, NEXMIF, NFATC2, NFATC3, NFE2, NFIB, NFKB2, NFKBIB, NGF, NIBAN1, NKIRAS1, NKX1-1, NKX3-1, NKX6-1, NLGN4X, NLRP5, NLRP6, NLRX1, NMB, NMI, NMT1, NOD2, NOG, NOL3, NOP53, NOS2, NOS3, NOTCH1, NOTCH2, NOTCH4, NOX4, NPC1, NPHP1, NR0B2, NR1H2, NR2F2, NR4A3, NR5A1, NRARP, NRG3, NRP1, NRROS, NSF, NSL1, NSMCE3, NSMF, NT5C3B, NTN5, NTNG1, NTRK2, NTRK3, NUDT18, NUDT21, NUDT6, NUGGC, NUMB, NUP107, NUP153, NUP188, NUP205, NUP214, NUP43, NUP62, NUP85, NUP88, NUP98, NUPR1, OAS1, OBSL1, OCA2, OCSTAMP, ODAD1, OGN, OIT3, OLFM4, OMG, ONECUT1, OPRK1, OPRM1, OR10J5, OR10S1, OR11H1, OR14J1, OR14L1, OR2AG1, OR2T11, OR2T12, OR2Y1, OR51S1, OR52K2, OR5AS1, OR5D14, OR5T2, OR8U3, OSBPL2, OSBPL3, OTOP1, OTUB2, OVGP1, OXR1, OXTR, P2RX4, P2RX7, P2RY1, P3R3URF, PACRG, PACSIN1, PACSIN2, PAFAH1B1, PAFAH1B2, PAH, PAK1, PALS1, PAN3, PANK3, PARD3B, PARD6A, PARK7, PARN, PARP1, PAX5, PAX8, PAXBP1, PBK, PCDH7, PCDHB13, PCK1, PCLO, PCNA, PCNT, PCSK9, PDGFB, PDGFRA, PDGFRB, PDHX, PDK1, PDPK1, PDS5A, PDZD11, PDZD8, PELI1, PER1, PER2, PEX5, PFAS, PFDN2, PFKL, PFN1, PGA3, PGAM2, PGF, PGLYRP4, PGP, PHB1, PHB2, PHC1, PHF1, PHF10, PHF3, PI16, PIAS2, PIAS4, PIDD1, PIERCE1, PIGU, PIGV, PIK3C2A, PIK3C3, PIK3CA, PIK3IP1, PIK3R1, PIK3R6, PINK1, PITPNM1, PIWIL1, PJVK, PKD2, PLA2G12A, PLA2G1B, PLA2G4F, PLA2G5, PLA2G6, PLAAT3, PLAT, PLCB1, PLCG1, PLCG2, PLCZ1, PLEK, PLG, PLIN1, PLK3, PLPP6, PLXNA2, PLXNB1, PML, PMM2, POF1B, POGLUT1, POM121, POM121L12, POT1, POU4F2, POU4F3, PPIB, PPIH, PPM1E, PPM1F, PPP1CA, PPP1R14C, PPP1R3F, PPP1R7, PPP1R9B, PPP2R1A, PPP2R5B, PPP2R5C, PPP3R1, PPP5C, PPP6C, PPT1, PRAP1, PRCP, PRDX3, PRKAA1, PRKAA2, PRKAB2, PRKAR1B, PRKCB, PRKCD, PRKCI, PRKD1, PRKN, PRLR, PRMT2, PROM2, PROX1, PRPF6, PRSS37, PRSS57, PSD3, PSEN1, PSG6, PSMB10, PSMB3, PSMB4, PSMB6, PSMB7, PSMC3, PSMD12, PSMD14, PSMD3, PSMD9, PSME1, PTCH1, PTGES3, PTGS2, PTK2, PTK2B, PTK6, PTPN2, PTPN22, PTPRT, PTX3, PUM2, PVALB, PVR, PYCARD, PYGL, QPCT, RAB20, RAB21, RAB26, RAB27A, RAB33B, RAB38, RAB39B, RAB3GAP1, RAB8A, RABGEF1, RAC1, RAC3, RAF1, RAG1, RALBP1, RAN, RANGRF, RAP1B, RAPGEF2, RARB, RASA4B, RASSF1, RBBP4, RBBP5, RBFOX1, RBPJL, RBX1, RCHY1, RDH16, RECQL5, REG3G, RELB, REPS1, REST, RET, RFC2, RFC4, RFLNB, RGN, RGP1, RGS1, RHBDF1, RHBDF2, RHEX, RHO, RHOA, RHOB, RHOF, RHOG, RHOT2, RILP, RIMS1, RIN3, RIPK3, RIT2, RNASEK, RNF212, RNF31, ROPN1, RORC, ROS1, RPL12, RPL14, RPL23, RPL26, RPL31, RPL36A, RPL37A, RPL5, RPL6, RPLP0, RPS14, RPS17, RPS3, RPS6KA3, RRAGC, RRS1, RUNX3, RYR3, S100A11, S100A13, S100A8, S1PR1, SAMD4B, SAMHD1, SAR1B, SARS1, SASH1, SASS6, SAV1, SAXO1, SAXO2, SBF1, SCAMP4, SCARB2, SCN10A, SCN1B, SCN2B, SCN5A, SCNN1D, SCP2D1, SCPEP1, SCRIB, SCRN1, SCYL1, SDC4, SDCCAG8, SDHA, SDHD, SDR16C5, SEC13, SEC22B, SEC61A1, SEC61B, SEH1L, SELP, SEM1, SEMA3B, SEMA4A, SEMA4C, SEMA5A, SEMA7A, SEMG1, SEPTIN8, SERINC1, SERPINB6, SERPINE1, SERPINF2, SERPING1, SESN3, SETD5, SF3A2, SFRP1, SFRP2, SFSWAP, SFXN4, SGPL1, SH2B2, SH3GLB1, SHC1, SHOX2, SHROOM1, SIAH2, SIAH3, SIPA1, SIRT1, SIRT2, SIX1, SKIC2, SKIC8, SKIL, SLA2, SLAMF7, SLC12A1, SLC12A2, SLC12A4, SLC12A8, SLC16A3, SLC17A6, SLC18A1, SLC1A1, SLC1A4, SLC22A4, SLC25A25, SLC25A52, SLC26A4, SLC26A6, SLC27A3, SLC2A2, SLC2A4, SLC2A9, SLC30A1, SLC30A3, SLC30A4, SLC30A8, SLC34A3, SLC35D1, SLC38A2, SLC38A7, SLC39A14, SLC3A1, SLC41A1, SLC44A2, SLC47A1, SLC4A2, SLC4A5, SLC5A1, SLC5A4, SLC6A1, SLC6A3, SLC7A11, SLC7A2, SLC7A7, SLC7A8, SLC8A1, SLC8A2, SLC9A4, SLC9A8, SLC9B2, SLC9C1, SLCO4C1, SLF1, SLITRK1, SLK, SLPI, SLU7, SLX1B, SMAD3, SMAD7, SMARCC1, SMU1, SMURF1, SNRPB, SNX13, SNX24, SNX5, SNX7, SOD1, SOX11, SOX2, SP7, SPA17, SPC24, SPDL1, SPEF2, SPG7, SPHK1, SPIDR, SPNS2, SPOCD1, SPOCK2, SPTAN1, SPTB, SPTBN4, SQSTM1, SRC, SRD5A1, SRFBP1, SRPX, SRRM1, SSH3, SSTR4, ST3GAL3, ST6GALNAC4, STAT6, STAU2, STC2, STK3, STK38, STK39, STOML2, STX10, STX4, STX5, STX7, STX8, SUB1, SULT1C2, SUMO2, SUN1, SWAP70, SYK, SYNJ1, SYNJ2BP, SYT1, SYT11, SYT13, TACC2, TACSTD2, TAMM41, TAOK1, TAS2R10, TAS2R16, TAT, TBC1D10B, TBC1D10C, TBC1D21, TBR1, TBX18, TBX20, TBX6, TCEA1, TCF7L2, TCL1A, TCP1, TCTN2, TDRD1, TECRL, TENT2, TENT4A, TERF1, TEX2, TF, TFAP2A, TFDP3, TFRC, TGFB1, TGFB2, TGFB3, TGFBR2, TGFBR3, THY1, TIAM2, TIMM8B, TIMP1, TLE3, TLN2, TLR9, TM7SF2, TMC6, TMCO1, TMEFF2, TMEM14C, TMEM158, TMEM161A, TMEM79, TMPO, TMTC3, TNF, TNFAIP1, TNFAIP8, TNFRSF6B, TNFSF4, TNNI3K, TNPO3, TNS2, TOGARAM2, TOMM20L, TOP2B, TOPBP1, TOR1A, TOR1B, TOX, TP53, TP53INP1, TPD52L1, TPH1, TPO, TPR, TPRA1, TPX2, TRAF2, TRAF3IP2, TRAK1, TRAM1, TRARG1, TREM2, TRERF1, TREX1, TRIM32, TRIM64, TRIM72, TRMT61A, TRMT61B, TRPA1, TRPC3, TRPM2, TRPM3, TRPV2, TRPV4, TSC22D1, TSEN15, TSFM, TSN, TSPAN15, TSPEAR, TSPY1, TSPY4, TTC19, TTK, TTR, TUBA1A, TUBA1B, TUBA1C, TUBB2B, TUBB3, TUT7, TWIST1, TWIST2, TWSG1, TXK, TXNRD3, TYK2, TYRO3, UBA52, UBB, UBE2E2, UBE2J2, UBE2N, UBE3A, UBR1, UFM1, UGCG, UGT1A6, UGT2B15, UHMK1, UNC119, UNC13A, UNC13D, UNC5C, UQCC3, UQCR10, UQCRHL, USO1, USP13, USP34, USP39, USP42, USP47, USP50, USP9X, UVSSA, VAMP3, VBP1, VCP, VEGFC, VGLL4, VIPR1, VPS13B, VPS35, VPS4A, VPS50, VPS51, VPS52, VPS72, VRK1, VSTM5, VSX1, VTA1, WARS1, WASHC3, WASL, WDR12, WDR19, WDR48, WFIKKN1, WFS1, WIPF3, WNK1, WNK3, WNT1, WNT2, WNT3A, WNT4, WNT5A, WNT7A, WNT8A, WNT9B, WRAP53, WTIP, XCL2, XRCC3, YIPF2, YIPF6, YLPM1, YME1L1, YPEL5, YRDC, YTHDF2, YWHAH, ZBTB32, ZC3H10, ZC3H8, ZC3HAV1, ZDHHC11B, ZDHHC21, ZFP42, ZHX3, ZIM3, ZNF335, ZNF385A, ZNF513, ZNF683, ZNF703, ZP3, ZPBP, ZPBP2, ZSWIM7
